Source: Rummagene, which extracts columns of genes from supplementary tables. Genes are given as human symbols even where the study used another organism, and not in the table's order.

Genes (9): MPO, GPX3, SOD3, PON1, TNF, HMOX1, CAT, IFNG, NOS2
Column: Table2.xlsx-MRM_analysis-Protein_Name

Genes (2343): MTREX, FCN1, H3C1, SRSF9, ITIH2, COPB2, SUMO1, FDPS, EFHD2, ALYREF, HDAC1, YBX1, UBE2L3, SMS, RASGRP4, CHERP, PGRMC2, PSMD2, AKAP13, SCAMP2, NUBP1, OXSR1, SNAP23, PNP, LRRFIP2, MGLL, ACAA2, LACTB, ARF3, PKM, ELMO2, EHD1, UQCRH, CIAO1, TMCO1, FLOT2, NUP35, LYPLA1, H1-0, NRBP1, RPS16, HDGFL2, U2AF2, HTATSF1, PFKL, SERPINA4, AMBP, COPS5, PPIA, RPS28, MYL12B, SCPEP1, RECQL, PTK2B, NEK9, SEC13, RPS8, PDCD10, IST1, ATP5MJ, DDX5, SF3B2, RPL10A, DCTN2, CEACAM1, AFG3L2, SORT1, VTA1, IFI35, PAFAH1B3, PMPCA, CAMP, PURA, SRC, DSTN, SERPIND1, TRIM21, S100A12, SYNGR2, NDUFS4, MGST2, PRPS2, PYM1, PPT1, ASRGL1, TMED5, PSMD11, ARHGAP18, JCHAIN, SUMF2, RPL34, VAMP3, PLCB2, CCDC6, TCOF1, TRA2A, ACAP2, RPL9, KHDRBS1, SAP18, GPX1, NUDCD2, GPS1, HCK, MTHFD1, MMP8, TUBB4A, YWHAZ, ATP1A1, TPMT, SNRPA1, DDB1, ATP2B4, SIGLEC16, PPID, EIF3A, MOB4, SMAP2, MCU, KPNA4, PAFAH1B1, LMAN2, PDCD6, PSMA3, GIMAP1, CELF2, GBP1, NIT2, HLA-DPA1, DCD, NDUFA5, CBFB, ATP6AP2, S100A11, ITGA2B, GUSB, NHERF1, TMOD3, SNX1, CDKN1B, SLC25A20, SRSF2, NME1, VNN2, YARS1, HNRNPLL, C1orf167, H1-3, IDH3A, PSMB3, RRBP1, CSE1L, CNN2, PGAM1, LAMTOR5, ASAH1, RPA3, SEC31A, HSD17B12, RAB8A, LAMP2, H2BC12, AIP, PDIA5, LXN, GPD2, PHB2, INF2, SYTL1, TIMM9, FERMT3, TIGAR, GMIP, DBI, PTPN18, RPS15, TRAFD1, IRF5, NRDC, SPTB, FAH, TYROBP, DERA, AGTRAP, ACTBL2, GABARAPL2, PLEK, LRP1, DYNLL1, ATP1B3, DTD1, LBP, SON, GIMAP4, HSD17B4, RTN2, BACC1, ARF4, MBP, SHMT2, EIF1, SPCS2, FNBP1, MESD, PPP3R1, WAS, LILRB1, DCTN1, ARPC1B, RPL19, HMGN1, PPP2R2A, SERPINB1, COLGALT1, DRAP1, HDDC2, PLP2, YWHAE, CYC1, SCFD1, UBE2D3, DNAJB1, NME2, CYTH1, TCEAL3, CTBS, CKAP5, FN1, IARS1, NOMO2, SERBP1, POLR2B, ASPSCR1, ETF1, STT3A, DAP, URM1, ESD, ATXN2L, GBE1, PEX19, HADHB, EEF1G, CZIB, SLC35A4, MBNL1, FPR2, DNAJB6, LSM3, USP15, NDUFS3, TXN, CPSF7, APOA1, FLNB, GAA, PPCS, ABCE1, GCDH, ACSL1, F5, SPTLC2, CREG1, ACTC1, RASGRP2, CHKB, HVCN1, GNLY, UBAP2L, EIF4A3, ZYX, ATP5PB, EEF1A1, EIF4B, UBE2V1, KARS1, GCN1, DDX3X, GMFG, CLU, LMNB1, MAP2K2, RBM3, H1-5, PPM1A, PDCD5, PCBP1, FH, HNRNPH1, PIN1, UBQLN1, RPS9, RBX1, ACOT9, SMARCE1, MAPK1, RAC2, CFH, ECHS1, IMMT, CFL1, LDHB, PRDX5, DTX3L, CACYBP, RPS17, SP100, TTR, LAMTOR2, TKFC, IDE, MINDY1, DOCK8, EPS15, PIP4K2A, DDOST, EPB42, PICALM, POR, BOLA2, FGB, RNASE2, RPL29, FLYWCH2, SEC61B, PPP1R18, AIMP1, CYBB, ECE1, AP2A2, ATP6V1A, NDUFV2, ARFGAP2, HNRNPDL, RPS13, ATP6V1H, SNX5, STAT3, ATG3, GNG5, TCIRG1, MX1, SIRPA, RPS27A, SAP130, BLOC1S5, RPS3A, CST3, ARID1A, PAK2, AAMP, AIMP2, LCT, SERPINB3, ROCK1, RAB2A, FIS1, DCTN5, TMT1A, FGA, RGS18, SKIC8, BNIP2, DAD1, HNRNPC, ARHGAP9, STK38, DDX1, PEF1, KCNAB2, TPI1, TUBB4B, TRIR, SERPINA2, OSTC, DDT, LRRC59, CA2, MYL6, ELOC, SCCPDH, TKT, RANBP1, EIF3J, CAPZA2, RAB1B, SERPINB8, PLAA, MTAP, C19orf38, RBM25, RPS10, CMPK1, HPX, MGST3, TTC1, NEDD8, NDUFS8, YWHAH, TMA7, THOP1, NADSYN1, CNPY3, VAMP7, SRM, STK26, METAP1, CUL3, GBP2, ELANE, FCGR2A, PXN, SSB, DNAJC8, SLC25A1, POLDIP3, DSG1, NUP93, SRGN, PHGDH, AGT, GLOD4, CTSA, DLAT, HMGB1, EEF2, SNX3, STOM, MBOAT7, UQCRFS1, LDHA, LSP1, RPS21, PTBP3, NUP107, HNRNPA3, USO1, SETDB1, LIMS1, DIAPH1, SGTA, SEPHS1, AZU1, VDAC1, RAB5B, PHF5A, BANF1, OPA1, RNASE3, ATP5F1B, PRPF8, UQCRC1, EIF3G, SF3B6, DNASE2, HSD17B11, GSS, CD47, DAPP1, RAB10, NARS1, THRAP3, GSPT1, SFXN1, NUCB1, SIGLEC5, LGALS9, PRDX3, SRRT, TGFB1, STAB1, RAB11A, RPL23A, SUPT16H, BST1, NDUFS6, TMEM109, CFB, SERPINB2, SPTLC1, COPG1, CLTB, HDLBP, MIF, TBCB, SERPINA7, RTN1, ANXA11, ALAD, SYNCRIP, MYO9B, SMNDC1, HNRNPH3, DYSF, BIN2, GP9, VTN, GRN, LTBP1, NMNAT1, THEMIS2, OLFM4, RPL28, FXR2, NIF3L1, A1BG, RAE1, RBM8A, RAD23A, TMSB4X, LTB4R, MAGOH, HMBS, TCN1, COX5B, CD226, SIAE, STOML2, COMMD3, TBC1D10B, EIF2AK2, PSMA7, RBM14, MPST, RGS10, HDHD2, GMPPB, HSPA1B, DNAJC3, SAMM50, EIF3H, ADISSP, RFC2, PPM1B, SVIP, STAT5A, ALDH3A2, CD53, KIF2A, CIAPIN1, TMED2, IKBKB, SF3A1, DCPS, H2AC21, SNRPE, EPS15L1, RBM39, VCAN, NLN, RPS14, ZNF185, CIAO2A, AP2A1, WASF2, SAR1B, RAP1A, ANXA4, ADSL, QDPR, RPL12, FKBP4, ADH5, LUC7L3, EEF1D, GLYR1, TF, HK2, C4BPA, FYB1, CHD4, FGG, COX4I1, XRCC6, SRP9, PSAP, FHL1, CYBC1, KHSRP, BUB3, LRCH4, HCLS1, PITHD1, ECI1, BZW1, TALDO1, NQO2, C1QBP, AP1B1, CAPRIN1, PPP5C, FLOT1, CHP1, RPS15A, PCYT1A, TMEM43, LETM1, CCDC186, ADAM17, SH3BGRL, PFDN6, ECH1, RPL21, CDC42, TXNRD2, ARHGEF6, BLMH, PRPF19, IQGAP1, SND1, BLVRA, YY1, FKBP15, CAPN1, CCT2, ATP6V1F, RALY, ARHGDIA, ATP5MK, SLC25A11, ILF3, CHTF18, KIF5B, CR1, IL16, APEX1, RAD21, TCERG1, CTSS, LTA4H, NAGK, ELOB, PLEC, RPL4, PPP6R1, UGGT1, PACSIN2, CEP170, CD5L, CD99, RPL26, USP5, SIPA1, XPNPEP1, APOB, PYGL, CDK5RAP3, UBA1, TXNL1, CD163, PSMA4, COX5A, NIBAN1, CCDC88A, RPL37A, DNAJC7, ALDH16A1, DIAPH2, LSM8, HSPD1, EIF3K, VPS4B, H1-2, HP1BP3, SRSF6, XRN2, EIF5A, CD177, PNN, WIPF1, NUMB, RABIF, DDX46, DNAJC9, UBA52, FKBP1A, SRP72, NAGA, LTF, GMPR2, RGS19, NHP2, RAB5C, SNX2, RALB, PTRHD1, MNDA, NACA, VCP, DNPEP, S100A4, TAPBP, SWAP70, GTF2I, STAT6, FN3KRP, ATP6V1C1, HGS, COPS3, OXCT1, SULT1A4, CSTB, ERP44, TNFAIP8, SLC25A3, TRA2B, SMC3, PTTG1IP, PREP, PSMC5, APOBR, SDHB, ANK1, GART, EIF4H, HPCAL1, CD84, TCP1, CDA, SSR3, CD33, GLO1, MYH9, SH3KBP1, FBP1, RAB31, EHBP1L1, PSPC1, HPSE, LILRB2, NAP1L1, NUP210, DNAJA1, GGA1, WDR44, VPS29, PADI2, LNPEP, CHMP2B, GET3, HOOK3, RPS11, SPTBN1, CAVIN2, SNX12, SORD, MYDGF, CHMP6, RPL11, UCHL3, DEF6, DHRS4, DPY30, CNPY2, LAMP1, APOBEC3C, PAPSS1, SERPINB10, EIF4G2, CP, APOC3, ATP5PF, NPLOC4, ABI1, ALOX5, NMT1, NDUFB8, RAC1, NANS, VPS26A, METAP2, RAB7A, TRIM28, THYN1, PFAS, RPS7, MAT2A, ETFB, UQCRB, CD101, HNRNPL, BTK, HLA-C, EHD4, EIF3CL, PML, GOT2, RPL35A, GTF2A2, NFKB1, YWHAQ, ITGAX, KLC1, TSPO, VAT1, WDR1, ARHGEF1, NDUFA10, ALOX12, RHOA, CHI3L1, BCAS2, PLBD2, ARHGAP25, CA1, ARPC4, PTPN12, SLC39A7, RRP12, NID1, CHORDC1, CD300LF, WWC2, SFPQ, NR3C1, EIF4A2, TIMP1, VPS26B, RAB32, GSTO1, F11R, DUT, DOK2, CYB5R1, TOP2B, SNCA, LSM12, S100A6, PFDN1, HPS5, SRSF5, GGH, PTPRE, ARL8B, PABPC1, FGD2, CFD, UTRN, EIF3L, IFIT3, PSMA5, COMMD9, ITGB2, RAP2B, ITGB1, ISOC1, SNRPB, SERPINB6, RACK1, ANKRD44, RER1, NIBAN2, TXNRD1, ARHGDIB, ADA, SF3B1, API5, VAV1, OCIAD1, PTPRJ, PTX3, CYB5B, NDUFA6, CORO1B, RPS20, FLNA, MCTS1, NUMA1, SSBP1, TAP2, ENO1, KRAS, OGDH, ACTN1, UBE2D1, RAB11FIP1, DDX21, SLC25A24, DECR1, SORL1, SHTN1, RPL31, ARL6IP5, LCP1, NBEAL2, COPZ1, GFUS, CREB1, ATP5F1D, AHNAK, HNRNPUL2, UNC13D, MDH1, DYNC1LI1, PRPF6, RPL13A, ST13, SELENBP1, APOH, AGPS, TIMCC, DDAH2, CEP85L, PRKCD, DARS1, GZMB, GMFB, GRIPAP1, DEFA3, SNRPF, SCRN1, GORASP2, EXOC2, SSR4, SELENOF, HLA-DPB1, RPLP0, OTUB1, HCFC1, ITGA6, LPCAT2, SPN, PGRMC1, PPIL3, CSDE1, SSR1, LSM7, QSOX1, MAPK10, H2AC4, TXNDC12, MMP9, PDLIM1, LMAN1, TMSB10, COXFA4, SERPING1, EVL, SACM1L, LPXN, VAPA, NDUFB11, GRB2, QKI, RETN, DYNLRB2, NDUFA2, MAP4K4, NT5C2, SUPT5H, ALOX5AP, UFL1, PPHLN1, SLC75A1, HSP90AA1, AHSG, GPSM3, CPNE3, CARHSP1, VASP, RPL30, AP3D1, COPS4, SURF4, CRYZ, CKAP4, LPP, EIF3M, SIGLEC9, EHD3, RPL32, ABRACL, EIF2S3, TAGLN2, ARG1, HAGH, KPNB1, HACL2, RAP1B, APPL2, SNX6, HMOX1, TSPAN14, SLC1A5, RBBP7, MTPN, PDCD6IP, SEC16A, FGL2, ANXA6, VIM, BPGM, PLPBP, SAFB, NAXE, STIP1, CD55, CAPG, HNRNPA1, PLG, PSMB2, NUDT2, ACTB, ORM1, ORAI1, TUBA1C, SNRPD3, NCK1, OLA1, OXR1, RARS1, PRR4, CHMP1A, TTC38, HSPA4, RPS26, RPL5, CCT8, FARSB, TPM4, SCAF11, ATP5F1E, CD38, SLC13A5, NUP160, H2BC11, ALDOC, PPP6C, LRPPRC, CTSZ, PKN1, NIT1, SULT1A1, NAP1L4, PPBP, CLTA, ARCN1, ANXA2, MT1G, GOT1, RBMX, RCC2, SYK, ZC3HAV1, DYNLT1, ATG7, TPP1, MX2, OAS2, SPCS1, FCER1G, TBL1XR1, ATP5PD, RELA, HLA-DRB1, PSTPIP2, POLR2E, HNRNPF, EIF2S1, H2AZ1, ETFA, ITIH4, AARS1, PPP1R9B, CRKL, SCARB2, MVP, NONO, EPRS1, CLINT1, NAE1, MICAL1, YWHAB, PPP2CA, RPS6, LAMTOR3, MAPRE2, LCN2, TOR4A, CD14, GBP5, BROX, NUDT21, SLC27A3, RPL35, HLA-A, PTPN11, CSRP1, GRK6, PPIG, CYCS, CD300A, NAA50, DHX15, CBR1, ILK, PSMB6, AIF1, ACAT2, S100A10, GSTM1, UBA7, PLBD1, PFDN5, NCF2, IMPA2, CAT, NCF1, CTSH, ALDH2, NPC2, VRK1, SELENOH, HSPE1, STXBP2, MT-CO2, LCP2, TNPO1, TUFM, SPARC, ANXA5, RBM26, CEBPB, C1S, MYO1G, BASP1, TOMM70, DCUN1D1, DHRS7, UBE2N, HSBP1, GP1BA, SQOR, UBA6, DDX19A, TAP1, PTPN6, PTPRC, ABHD14B, AK1, ARRB2, PPP1CB, TCEA1, NCKAP1L, TTLL12, PREX1, MCM6, ANPEP, WDR37, PRF1, CD180, VAMP8, CERT1, PSMD4, NPEPPS, EVI2B, CCAR2, NDUFS2, RAB8B, CMTM6, SNRNP200, ATAD3A, JPT1, UBA2, UBE2L6, MRPL12, SLC44A1, GNG2, GSR, PFDN2, EEF1B2, ELAVL1, SULT1B1, RABL6, HRG, FES, SH3GL1, LRG1, TAF15, UFC1, HNRNPH2, SRSF1, IGF2R, POLR2H, PRKCSH, CASP3, RPL23, NDUFB10, HDAC4, SRRM2, ACLY, S100A7, RBBP4, PGK1, NDUFB4, GLG1, PLEKHO2, DLD, CHMP2A, QPCT, HNRNPK, GNA13, SRI, RAB6A, AK3, LSM2, ETHE1, PGM1, ACTR3, SAMHD1, NAAA, FSCN1, FGD3, ACBD3, HEBP2, ZNF207, AHCY, SEPTIN6, COMT, MEFV, CTSC, PSMD10, AMPD2, TUBA8, TMED7, BCLAF1, CAP1, SFXN3, EIF5, PSMB10, HSD17B10, VCL, MTDH, RAB11B, MTCH2, PPRC1, CD63, ATP6V1G1, MICU1, DDI2, MTARC1, CALD1, DDX17, ACSL4, PSMB8, TSNAX, HDAC2, PRKAR2A, TAOK3, PHPT1, AP3S1, CGGBP1, HDDC3, SUMO3, ACOX1, ADAR, SEPTIN9, RETREG2, MLKL, PRPSAP2, HSP90AB1, APOE, PBDC1, PPIF, PLIN3, PDE5A, EDC4, CAPZB, PRKAR1A, CHMP1B, PTGES3, PAXX, MAVS, SEC61A1, COX6C, PHB1, CASP1, RPS25, HDGF, PHACTR2, ITPA, NDUFS7, BAX, PRPS1L1, GNAI3, RPS24, TIA1, UBE2K, WTAP, PRDX4, VDAC2, PGP, SYPL1, PPIH, ERAP1, SSRP1, ICAM3, ACTN4, NDUFA7, ABCF1, SEC11A, TLN1, ACTL6A, GLRX, RPL7, HSDL2, SSNA1, CFP, RPL8, DCPH1, SKP1, EIF2B1, CEACAM8, RHOT1, MLEC, FTL, SUCLA2, MYO1F, ARHGAP17, RPS4X, CCDC93, PRKDC, PRDX6, SF3B3, AASDHPPT, TOMM20, TBXAS1, ANP32E, TMED10, ANP32B, FAM107B, RCC1, NCF4, RAB18, IQGAP2, SPTAN1, STK10, PSMD13, AP1M1, ATP2A3, SAE1, PDAP1, SEC23IP, RDX, THOC2, RCSD1, APPL1, GLB1, FAF1, HMGA1, HPRT1, GGCT, CSNK2A1, TUBB, PPP1R12A, GZMA, GSDMD, NUTF2, ARHGAP45, UBA5, PSTPIP1, BCL2L13, MAN2B1, RPS18, CYBA, HSPA5, IARS2, ACTR1B, TSN, MYG1, DMTN, PSME1, HEXA, CTNNBL1, PDIA6, UQCR11, TNFAIP2, CRLF3, SNX18, SLIRP, RAB21, S100A9, LASP1, MANF, COX17, CBX3, SEC23B, EWSR1, DNAJC5, GON7, HEXB, LGALS3, SRSF4, PSD4, DBNL, COPG2, RUVBL2, SPTA1, ERLIN1, FCN3, CCDC33, CYFIP1, NDUFA8, PPA1, SCP2, PSMA6, BZW2, HLA-DRA, SLC2A3, UBLCP1, WNK1, PPP2R1A, NDUFA13, FUS, CPT2, ACAT1, ACAA1, ARHGAP4, NUP50, TMX1, SUN2, BLVRB, PSMD12, TLR2, ADRM1, PLCH1, DNAJC13, PSMD7, FAM120A, ACAD9, MME, DLST, RPL27, LBR, RPS12, LAP3, NCEH1, PFN1, PIK3R1, ILF2, PSMC4, RIPOR2, HARS1, ITGAL, GCA, DNPH1, RAB27A, RPS3, PAICS, CWC15, HEBP1, APEH, CTSB, DDX23, SNRPD1, STX7, SF3A2, KBTBD11, NUDT16, PSMA2, PIK3CB, TOM1, ATP2A2, VPS4A, RNPEP, RNH1, TBCA, EIF3B, PF4, GYG1, TXNDC17, CYP4F3, BAG6, TIMM13, ZRANB2, BTF3, PHKB, MAX, SNRPC, ADPGK, IPO9, TGFB1I1, IMPA1, LILRA3, PSIP1, NAPA, CLN6, ACP1, RPL3, HYOU1, EPB41, STT3B, ITGA5, GSTK1, IMPDH1, ACTR2, NUP62, CRISP3, TIMM50, CNBP, CCDC47, FCGR3A, GIMAP7, MAPKAPK3, IFI16, EDF1, TPD52, RPL36A, RANBP3, EIF4E, CAB39, COTL1, SRSF7, IRF2BP2, HNRNPUL1, HIBCH, DEFA1, NDUFAB1, PPM1F, PRCP, F13A1, RPS6KA3, SNX27, F2, ERH, FNTA, CCS, NIPSNAP3A, DYNC1I2, ARHGAP6, NDUFS5, APOA4, RAB14, MAP2K1, PRPF40A, PARP1, DEK, IDH2, ROCK2, RNPS1, IPO7, CNOT1, VPS35, STAT1, SEC62, U2AF1, AKR1A1, GSTP1, AKR1B1, GNAI2, MT-CO3, ADPRS, RPL27A, RPL13, ATP5MG, WBP2, POGLUT3, MAGT1, CPPED1, TRAP1, UPP1, PTBP1, ANXA3, NMI, ARPC3, TLR8, TIMM8A, ARF6, GNAQ, APP, SOD2, HLA-F, CBL, RAB27B, TMEM258, NUCB2, TBC1D5, BCL2L15, AGA, SRPRA, CPVL, ATP5ME, LAIR1, HNRNPU, MSN, C3, MECP2, CD74, ECHDC1, B2M, SKAP2, GNB2, YTHDF3, GALK1, HLA-B, KIAA0513, DNM2, EML4, ELMO1, CD48, STAT5B, RALA, CSNK2B, PSMF1, TIPE2, NCSTN, ISG15, ATP6V1B2, RAP1GDS1, PPP6R3, FABP5, HK1, GRPEL1, DPYSL2, IVD, SERPINB9, GRK2, SOD1, TPM2, GNB4, ADD1, UBE2I, RAB6B, MAP1S, PDE12, LYZ, LGALS1, UBL5, RNF213, KNG1, H2AC18, EIF6, PSMC2, SLC4A1, USP7, SH3BGRL3, ALDH4A1, ALDH9A1, DDX39B, RPL38, RAVER1, COX7C, GANAB, LRRC25, AP1G1, PSMB4, TMEM167A, HNRNPA0, EGLN3, TOR1AIP1, SH3BP1, PPP1CC, PSMD1, GPI, LST1, DNM1L, CCT7, CSK, C4B, RPRD1B, PRRC2C, NCBP1, SLTM, EIF4A1, HSP90B1, HK3, STBD1, NAF1, FCGR1A, PSMD14, SDF2L1, CS, VDAC3, ARHGAP30, GDI1, RANGAP1, EMD, H1-10, GC, SRSF3, SMCHD1, LRRC47, COMMD4, TMED9, CD93, SPIN4, COX6B1, ACAP1, GATAD2A, PECAM1, CTBP1, NAIP, C7, RCN1, TMEM63A, ATP5PO, CTTN, UQCR10, DCTPP1, HMGCL, CRIP1, MARCKS, EIF3F, CASP14, GIGYF1, FCAR, OAS3, AP1S2, ATXN2, VPS28, ARPC5, HNRNPA2B1, RPSA, RPL24, MOB1B, APAF1, LYN, TUBB1, PDCD4, TUBA1A, NOLC1, KYNU, EIPR1, FHOD1, PYGB, SUGT1, BTF3L4, AP1G2, SMARCA2, MGST1, BSG, MATR3, LSM4, SUMO2, EIF3I, MAP2K3, CCT3, THBS1, PDLIM5, NSFL1C, LRRFIP1, MT-ATP6, PRDX1, TES, SELL, HMGB2, PCNP, MT-ATP8, MYO18A, RNASEH2A, MACROH2A1, TPM1, TARS1, CLIC1, WDFY1, FASN, APMAP, DOCK2, RAB44, CHCHD2, NDRG1, SPCS3, RPN2, GMPS, HNRNPAB, ACSS1, SARNP, SEPTIN11, GAPDH, LSM6, SELP, HM13, NECAP1, ITGB3, RAB1A, ARRB1, C5AR1, RBM4, XPO1, ATP5MF, G6PD, IL18, VPS25, OSBPL8, SEC24C, EIF2A, RTRAF, SART3, RPLP1, TYMP, EPX, BCAP31, PEBP1, BRI3BP, CHIT1, NAPRT, VAMP2, CNST, ATP5F1C, MYLK, ATOX1, PPP1CA, PSMD6, FUBP1, AHCYL1, CHMP4A, SELPLG, CARS1, CDV3, HNRNPM, FTH1, ALDH1A1, PADI4, SEPTIN5, PPIB, RPL18A, DBR1, CRK, CYRIB, PSME2, H6PD, AP2B1, GNAS, EIF1AY, PRKCB, YWHAG, OSTF1, COPE, TRIP12, CES1, CD36, LMNA, TMPO, RASSF2, HSPB1, PCK2, SF3A3, UROD, ACO2, LUC7L2, SLC16A3, GP5, SNRPB2, CAND1, PCMT1, SMARCC2, DYNLL2, CBX5, MAPRE1, RAB35, ITGAM, ESYT1, A2M, NDUFS1, NPM1, HMGN2, CPSF6, CCAR1, GIT2, TWF2, AIFM1, SLC25A10, NUDT5, RAB43, PDXK, FKBP2, CORO1A, SEC22B, RPL36, COPS2, SLC2A1, UNC45A, RNASEH2C, EMB, HDHD5, SERPINC1, MFSD1, VPS13C, RPL10, SMC1A, NDUFC2, REEP5, PDIA3, SRRM1, RPL15, MPO, ANP32A, APOC1, MMRN1, SPPL2A, PSMA1, FGR, DHX9, CORO7, CDC5L, SMN1, SART1, CLPB, PABPN1, EEF1E1, TGOLN2, TMEM205, UPF1, G3BP1, PGD, IKBKG, TPR, RPL6, CAPNS1, IFITM3, TRIM25, EPB41L3, GP1BB, NRGN, RUVBL1, ATP6V0D1, STX4, FCGRT, OTULINL, PGLS, RFLNB, APOL1, RPS23, CASP4, ARF5, ITIH1, RPN1, XTBD1, MOGS, CANX, PSMC1, TOLLIP, DDX19B, PSMB7, TRAF3IP3, HSPH1, MSRA, IPO5, TMBIM1, SMARCA5, TSTD1, ARPC2, CCT6A, BRK1, PGLYRP1, ALDOA, ANXA1, DNAJB11, ARAP1, PSMD8, LMNB2, SET, DENR, FKBP5, ERLIN2, PSMD3, SF3B5, ITPR1, VSIR, CCT5, SNAP29, PRDX2, TFG, H1-4, PRAM1, RAN, SRSF11, IFI30, FLII, CHCHD3, TRAPPC3, ACTR1A, RUFY1, IDH1, ZC3H4, OGFR, MYCBP, PTPN1, SRPRB, GNPDA1, ARL8A, PRTN3, ADD3, SMU1, PCBP2, PUF60, BID, ARPC5L, PSMC6, CD44, UGP2, IL36R, UBE2M, APBB1IP, PTMA, MPDU1, PAFAH1B2, PCBD1, GM2A, CD68, CNDP2, CCDC124, PEPD, SRP54, AHSP, UQCRC2, DOK1, MAPK14, RPS27, GDI2, MYOF, STING1, IKZF1, HLA-DRB5, WARS1, PEA15, AMPD3, AHSA1, SYTL4, BPI, PARVB, APOBEC3A, SBSN, ACADM, RRAGC, PSMB9, AKR7A2, SF1, HAT1, APOA2, NNT, STIM1, GAK, AK2, MAP4, MTA2, PDS5B, CTCF, STX3, SF3B4, RNASE6, CCDC191, CLC, ATL3, UBASH3B, PPP1R7, VBP1, APBA1, COPA, PA2G4, CBX1, ENOPH1, SCAMP3, RAD23B, UGT2B4, RPIA, TMED4, ACADS, DUSP23, APRT, PLD3, FKBP3, BST2, ZMPSTE24, SERPINA1, NDUFV1, RBCK1, HNRNPR, GLRX3, SDHA, EIF3E, IMPDH2, G3BP2, PRSS57, ARHGAP1, TUBA4A, MAT2B, DDX42, LRBA, EZR, STAG2, PDHB, S100P, GLUD1, PPA2, APOD, COA6, COX7A2, CYBRD1, DYNC1H1, ELOVL1, RPL7A, PARVG, GPX4, DPP3, TRAPPC12, ME2, FMNL1, LIMD2, PPP3CB, SUCLG2, PYCARD, SAR1A, RAB3D, DNAH7, ENSA, ERBIN, FPR1, LYPLA2, KTN1, ANXA7, HINT1, HADHA, FBL, ERO1A, ADK, CAPZA1, WDR82, SERPINA3, RPA1, TMX4, TIAL1, DOK3, DUSP3, TARDBP, CPT1A, MCMBP, DNAJA2, CSTA, ANO6, SNU13, RPLP2, PDHA1, H4C1, DCTN3, GLIPR1, SLC25A5, RTN4, PRKACA, TPM3, RPL22, PCNA, MOSPD2, NDUFA12, ASAP1, CALU, EIF2S2, LRPAP1, DTYMK, CPOX, STMN1, RO60, STK39, CCDC88B, ALDH3B1, NUCLEOLIN, ADSS2, HSPA8, CDKAL1, CTSG, M6PR, RPS2, CTSD, TST, CAPN2, VWF, EIF3D, RILPL2, SIRPB1, NIPSNAP2, RPL17, CARD16, SRP14, EEA1, SEPTIN1, HMOX2, HUWE1, CHTOP, PLAUR, ATP6V1E1, DPYD, EIF4G1, PSMD9, S100A8, MCEMP1, AGFG1, LGALSL, ACIN1, RPA2, PDIA4, CLTC, COPB1, DDX6, NASP, ARPP19, CALR, NADK, STRAP, KCTD12, GNB1, DDX39A, MCM3, UFM1, ATP5F1A, PDS5A, RPS19, MPP1, PFKP, DCK, SRP68, TPD52L2, TMEM33, GIMAP8, RHOG, FXN, FAM114A2, SLC3A2, TXNDC5, ADA2, SUCLG1, PSMD5, PTPA, HINT2, MYH14, KALRN, LARS1, PPP3CA, SNRPD2, EFTUD2, SLK, DBN1, USP14, CHMP4B, IGFBP3, PUDP, NAMPT, NDUFA9, PDLIM7, RPS5, LZIC, STXBP3, PSMC3, RBM12, CLIC4, PSME3, PARK7, FOLR3, CDC37, RPL14, HSPA9, SEPTIN7, GSN, PEX11B, AP2M1, VAC14, UBXN1, PSMB1, NPEPL1, STK24, CAST, RPS6KA1, GLIPR2, TOMM22, DPP7, P4HB, RPL18, GNS, HADH, NOP58, PTMS, CCT4, PIK3AP1, CYB5R3, STX12, HP, LRRK2, SUB1, YKT6, CPNE1, ZAP70, STK4, DPP9, SNRNP70, GLA, PGM2, DCXR, RSU1, C1R, NOP56, SH3GLB1, STX11, NSF, UBE2V2, MCM2, INPP5D, MCM4, ARHGEF2, STRN4, HNRNPD, ATIC, SEC23A, CD302, XRCC5, MYADM, SNRPA, UFD1, PPM1G, RPE, TPP2, GRHPR, LAMTOR1, TPT1, RTCB, ACADVL, NLRP13, PLCG2, NUDC, USP39, MDH2, PAK1, RABGAP1L, UCHL5, RTN3, SDCBP, ERP29, CD58, LSM14A, SASH3, DAZAP1, PITPNB, RMDN1, CORO1C, VARS1, DIABLO, SOAT1, COASY, ESYT2, RP2, RNASET2, CYP27A1, FEN1, TOP1, NUCKS1
Column: Table3.xlsx-all_proteins-Gene_name

Genes (51): GPX1, CST3, IDH1, NOS2, IFI16, GZMB, TXNDC12, HMOX1, PRDX1, BPI, HPSE, LCN2, PTPRJ, CD44, HSD11B1, MAPK1, CAT, PON1, NMI, GSN, ILF2, IRF5, TXNDC17, GPX3, MX1, TXN, LTBP1, SOD1, GNLY, CD226, MPO, IFI35, GSTP1, TIPE2, TXNDC5, PTK2B, MAPK10, MAP2K1, IKBKB, MAVS, IFNG, IL18, CD47, SOD3, NUCLEOLIN, GSR, PGLYRP1, CRP, MIF, ILF3, LTF
Column: Table7.xlsx-correlation_coeff_all-Unnamed_0; Table7.xlsx-p_values_all-Unnamed_0; Table7.xlsx-correlation_coeff_CKD_only-Unnamed_0; Table7.xlsx-p_values__CKD_only-Unnamed_0; Table7.xlsx-correlation_coeff_CVD_only-Unnamed_0; and 7 more

Paper: PMC10882078
